Source: Rummagene, which extracts columns of genes from supplementary tables. Genes are given as human symbols even where the study used another organism, and not in the table's order.

Genes (7): RGS1, TAGAP, LPP, CTLA4, MYO9B, IL12A, SH2B3
Column: v1.xml-TABLE_3-Gene

Paper: PMC13617404
